Paper: PMC11002008
Gene lists read by software from the paper's tables and supplementary files (Rummagene). Names were converted to human gene symbols, whatever the organism studied; row order is not kept.

Column: 41419_2024_Article_6632.nxml-Table_2-Gene
Genes (17): BAD BAK1 BAX BCL2 BCL2L1 BCL2L11 BCL2L2 BIK BNIP3L CASP10 CASP7 CASP8 GSDMD HRK IL18 IL1B MCL1

Column: 41419_2024_6632_MOESM1_ESM.xlsx-Supp_Table_1-Unnamed_2
Genes (47): APAF1 BAD BAK1 BAX BBC3 BCL2 BCL2A1 BCL2L1 BCL2L11 BCL2L2 BID BIK BIRC2 BIRC3 BMF BNIP3 BNIP3L BOK CASP1 CASP10 CASP2 CASP3 CASP4 CASP5 CASP6 CASP7 CASP8 CASP9 CFLAR FDX1 GPX4 GSDMD GSDME HRK IL18 IL1B MCL1 MEFV MLKL NEK7 PARP1 PMAIP1 PYCARD RIPK1 RIPK3 XIAP ZBP1

Column: 41419_2024_6632_MOESM1_ESM.xlsx-Supp_Table_1-Unnamed_3
Genes (42): APAF1 BAD BAK1 BAX BBC3 BCL2 BCL2L1 BCL2L11 BCL2L2 BID BIK BIRC2 BMF BNIP3 BNIP3L BOK CASP1 CASP10 CASP2 CASP3 CASP4 CASP5 CASP6 CASP7 CASP8 CASP9 FDX1 GPX4 GSDMD GSDME HRK IL18 IL1B MCL1 MLKL NEK7 PARP1 PMAIP1 RIPK1 RIPK3 XIAP ZBP1

Column: 41419_2024_6632_MOESM1_ESM.xlsx-Supp_Table_3-Supplementary_Table_3_Summary_of_average_tissue_tissue_correlations_across_cell_death_genes; 41419_2024_6632_MOESM1_ESM.xlsx-Supp_Table_3-Unnamed_1; 41419_2024_6632_MOESM1_ESM.xlsx-Supp_Table_4-Supplementary_Table_4_of_GTEx_v8_tissues_tested_for_each_gene_in_the_cell_death_gene_array; 41419_2024_6632_MOESM1_ESM.xlsx-Supp_Table_5-Supplementary_Table_5_Number_of_eQTLs_identified_by_JTI_in_each_gene_tissue_prediction_model
Genes (44): APAF1 BAD BAK1 BAX BBC3 BCL2 BCL2A1 BCL2L1 BCL2L11 BCL2L2 BID BIK BIRC2 BIRC3 BMF BNIP3 BNIP3L BOK CASP1 CASP10 CASP2 CASP3 CASP4 CASP5 CASP6 CASP7 CASP8 CASP9 CFLAR GSDMD GSDME HRK IL18 IL1B MCL1 MEFV MLKL NEK7 PMAIP1 PYCARD RIPK1 RIPK3 XIAP ZBP1

Column: 41419_2024_6632_MOESM1_ESM.xlsx-Supp_Table_8-Supplementary_Table_8_Significant_associations_with_curated_health_traits_results_FDR_0_25; 41419_2024_6632_MOESM1_ESM.xlsx-Supp_Table_8-Unnamed_6
Genes (21): BAK1 BAX BCL2 BCL2L11 BCL2L2 BIK BIRC3 CASP3 CASP6 CASP7 CASP8 CASP9 GSDMD GSDME HRK IL18 IL1B MCL1 MLKL NEK7 RIPK3

Column: 41419_2024_6632_MOESM1_ESM.xlsx-Supp_Table_8-Unnamed_3
Genes (20): BAK1 BAX BCL2 BCL2L11 BCL2L2 BIK CASP3 CASP6 CASP7 CASP8 CASP9 GSDMD GSDME HRK IL18 IL1B MCL1 MLKL NEK7 RIPK3

Column: 41419_2024_6632_MOESM1_ESM.xlsx-Supp_Table_9-Supplementary_Table_9_Significant_associations_with_continuous_lab_trait_results_FDR_0_01_from_autosomal_gene_analysis; 41419_2024_6632_MOESM1_ESM.xlsx-Supp_Table_9-Unnamed_6
Genes (38): BAD BAK1 BAX BBC3 BCL2 BCL2A1 BCL2L1 BCL2L11 BCL2L2 BID BIK BIRC2 BMF BNIP3 BNIP3L BOK CASP10 CASP2 CASP3 CASP6 CASP7 CASP8 CASP9 CFLAR GSDMD GSDME HRK IL18 IL1B MCL1 MEFV MLKL NEK7 PMAIP1 PYCARD RIPK1 RIPK3 ZBP1

Column: 41419_2024_6632_MOESM1_ESM.xlsx-Supp_Table_9-Unnamed_1
Genes (34): BAD BAK1 BAX BBC3 BCL2 BCL2L1 BCL2L11 BCL2L2 BID BIK BIRC2 BMF BNIP3 BNIP3L BOK CASP10 CASP2 CASP3 CASP6 CASP7 CASP8 CASP9 GSDMD GSDME HRK IL18 IL1B MCL1 MLKL NEK7 PMAIP1 RIPK1 RIPK3 ZBP1

Column: 41419_2024_6632_MOESM1_ESM.xlsx-Supp_Table_11-Supplementary_Table_11_Replication_analysis_of_laboratory_traits_using_BioVU_significant_associations_p_0_01; 41419_2024_6632_MOESM1_ESM.xlsx-Supp_Table_11-Unnamed_1
Genes (35): APAF1 BAD BAK1 BAX BCL2 BCL2L1 BCL2L11 BCL2L2 BIK BIRC2 BMF BNIP3 BNIP3L BOK CASP1 CASP10 CASP2 CASP3 CASP4 CASP5 CASP6 CASP8 CFLAR GSDMD GSDME IL18 IL1B MCL1 MEFV MLKL NEK7 PMAIP1 RIPK1 RIPK3 ZBP1
